Paper: PMC9818572
Gene lists read by software from the paper's tables and supplementary files (Rummagene). Names were converted to human gene symbols, whatever the organism studied; row order is not kept.

Column: cancers-15-00270.nxml--Protein
Caption: found 19 downregulated proteins, in contrast to only 2 upregulated proteins in irradiated macrophages (**Table 1**)  List of differentially deregulated targets between irradiated (5 × 2 Gy) and non-irradiated (0 Gy) macrophages, which exhibit the same trend in at least 3 donors. The main data from the three Gene Ontology categories–biological processes (BP), molecular function (MF) and cellular component (CC) associated with these targets are indicatedFAUTKTTPM4CSTBDBIAPOC1CTSDMSNHSPA5ANXA1YWHAZNCLPHGDHSTIP1AHNAKPLECFABP5FLNAHLA-AAARS2ATP1 A1
Genes (11): PHGDH, ANXA1, TPM4, TKT, PLEC, APOC1, FABP5, HSPA5, FLNA, MT-CYB, STIP1
